Paper: PMC5189935 (part 4 of 7)
Gene lists read by software from the paper's tables and supplementary files (Rummagene). Names were converted to human gene symbols, whatever the organism studied; row order is not kept.

Column: pmed.1002201.s013.xlsx-allSamples_deletion-17p13_1
Caption: HR−/HER2− samples in order to control for disease subtypes. Focal peaks are listed in **S4 Table**  Gistic2 results.(XLSX)  Click here for additional data file
Genes (1107): EMC6 ORMDL3 LRRC59 CYB561 WDR45B NR1D1 CHAD WFIKKN2 ZNF232 RPL26 IGFBP4 MARCHF10 TBC1D3 KIF18B CLTC ATP6V0A1 CEP112 TSPOAP1 CHD3 ARHGAP44 TMEM98 LOC728392 SMG8 NGFR RNFT1 TP53 CXCL16 MRPS23 OMG HELZ CDRT15L2 KRT13 SHPK RNF222 HIGD1B SKA2 KAT7 CRK RAB5C LGALS3BP KRTAP2-4 USP32 H3-3B NPB ANKFY1 SLC35B1 PDE6G TAX1BP3 EZH1 SPDYE4 MBTD1 STXBP4 RHBDL3 GIP GLP2R SMCR8 UBE2O PYY ZNF594 SPEM1 KRTAP4-9 BCL6B HSD17B1 CARD14 DUSP3 TNFAIP1 RAD51D KCNJ16 PSMD3 KSR1 PHB1 MAP3K3 TANC2 ALOX12 SUPT6H LRRC75A TBC1D3F TRPV2 TNFRSF13B MPP3 TNFSF13 RAD51C BORCS6 PIK3R6 PLD2 SHMT1 TCAP SLC46A1 TEKT1 GDPD1 CSNK1D ASGR1 ALDH3A2 PSMD12 MYL4 SMYD4 DHRS7C SERPINF2 ZPBP2 MMD PIP4K2B C17orf107 TEFM AURKB PEMT PLCD3 ZFP3 SLC35G3 TOM1L1 AXIN2 MFSD6L SPATA32 CDRT15 ZMYND15 RASL10B AP2B1 LIAT1 VMA12 ZSWIM7 KDM6B SMIM5 CCL23 CAVIN1 KRTAP9-1 ATPAF2 RHBDF2 DHX58 FBXW10B ADORA2B SLC13A5 RANGRF CSHL1 MYH4 CYBC1 RTN4RL1 SREBF1 UTP18 ULK2 CCL4 MLX KRTAP2-2 PSMD11 SCPEP1 CCR7 LHX1 STAT3 CTDNEP1 ARL5C ITGA2B KRABD2 HOXB4 KRTAP9-2 SPACA3 ABCC3 FBF1 SLC5A10 DNAH17 XYLT2 TAF15 PITPNA IL40 ACLY C17orf58 STARD3 PITPNC1 MRC2 ACADVL KRTAP4-5 HEXIM2 KRT40 TRAPPC1 MGAT5B CBX1 SARM1 RPL23 ADPRM SKAP1 TNFSF12 RPTOR ETV4 LRRC37A3 ZACN PDK2 GHDC CYTH1 CRHR1 ARL17A TTC19 ZNHIT3 CCL1 RPL23A CPD PRR29 OR4D2 ATP2A3 LIG3 KCNJ2 CCL3L3 SEPTIN4 EPN2 CDR2L MYADML2 CBX8 MRM1 MTNAP1 FASN MAPT RPL27 RFLNB NEUROD2 TMEM95 KCNH6 TOP3A KRT27 ENO3 TBX2 ASGR2 NFE2L1 RNF213 MCRIP1 CCL3 DGKE SLFN5 TRIM65 EPN3 GIT1 MAP3K14 CD300A SUZ12 ANKRD40CL CCL11 SEC14L1 ACAP1 CHRNB1 TBC1D26 TBC1D3G SP6 FNDC8 OR1E2 RNF43 JPT1 SNF8 CRYBA1 OSBPL7 SLC38A12 BLMH SLC16A13 HROB SLC2A4 PCTP ZNF18 HIC1 SLFN11 POLG2 OTOP2 COA3 MAFG THRA ARSG MYBBP1A SLC25A10 KRTAP9-8 DHX40 CTC1 BHLHA9 DBF4B CNTROB NSF CACNG1 ANKRD40 CCDC144A ITGA3 AKAP10 PRKAR1A ACACA ITGB3 SLC38A10 TMEM11 SYNGR2 SLC47A1 PRCD MTMR4 CACNG4 PPP1R27 GRIN2C RILP RNF135 PNPO CCL16 AKAP1 RASD1 GEMIN4 PLEKHH3 RBFOX3 CENPV KRTAP3-3 NACA2 KRT36 WNT3 COPRS DHRS11 VCF1 CD7 AFMID CACNA1G SPATA20 EFCAB3 NBR1 TLCD2 HOXB13 KRTAP4-12 ZNF287 PGAP3 MFAP4 OR1E1 KCTD2 KRT33B TSR1 COASY MFSD11 ZNF286A PIGW RAB11FIP4 CCL18 ACSF2 PIMREG KRT38 G6PC1 APOH WSB1 MEIOC HOXB8 ALOX15 OR4D1 ATAD5 KRT10 KRT222 NTN1 ATP5MC1 SPHK1 NCBP3 FADS6 YBX2 PIRT PCGF2 HOXB9 CCDC43 ALKBH5 ARHGEF15 RHOT1 RAC3 C1QTNF1 KRTAP3-2 CDK5R1 MLLT6 TMEM100 MED1 TIMP2 TMEM101 PITPNM3 TBX21 KRT32 GAS2L2 COIL SLC52A1 CLEC10A KRT35 KRTAP17-1 QTGAL INTS2 SEZ6 NHERF1 ABCA8 GAS7 NOL11 MPDU1 TADA2A TMC6 UBTF DHX8 DNAAF19 WIPI1 MAP2K4 MYO15B VAT1 DOC2B PHF12 SRSF2 AMZ2 DLX4 ASPSCR1 KIAA0753 RABEP1 NAT9 NUP85 IGF2BP1 CYB5D1 MYH10 PTRH2 PIK3R5 GH1 KIF19 WDR81 LYZL6 HOXB3 NLRP1 TMEM97 HASPIN NCOR1 KRTAP4-6 CD300LG SCN4A CBX4 MYH1 TMEM92 PRKCA APPBP2 MPO RND2 SLC43A2 ARRB2 NME2 COPZ2 PSMB6 PRR15L CYGB CHMP6 KRT23 HOXB7 TMEM106A RNASEK FZD2 SUPT4H1 CCL14 CD300LF TOB1 MYO1D SRCIN1 C17orf100 SMARCE1 WBP2 GALK1 PROCA1 ASPA PELP1 TMUB2 EVPLL MIEN1 ELAC2 ZBTB4 TBC1D3B LGALS9B FOXN1 SMG6 IKZF3 BLTP2 WNK4 CA10 PSMB3 SEBOX OR3A1 C17orf67 CTNS GID4 KRTAP16-1 DNAH2 ATXN7L3 MRPL38 NXN SLC25A35 ARHGAP23 EXOC7 OR1A2 GGT6 PRPSAP1 SPATA22 KRTAP9-4 SMURF2 SOCS7 TVP23C-CDRT4 TRIM37 FAM222B JMJD6 EIF1 LLGL1 SDF2 CCDC137 RPL19 OR1G1 SRR KCTD11 RPS6KB1 ST6GALNAC1 FXR2 METTL16 JUP HEATR6 FBXL20 UTP6 TNK1 EVI2A G6PC3 CNP CDC42EP4 TOM1L2 MPRIP BPTF KRT26 ARL17B TMEM256 FAAP100 WIPF2 CCDC42 GFAP HOXB2 ACOX1 SAMD14 HAP1 NMT1 EFCAB13 COX11 ARL16 RFNG KRT24 P3H4 KIF1C NT5M MED11 MYO15A CPSF4L GLTPD2 KAT2A PPY KRT34 SENP3 TTYH2 NLK NF1 MKS1 TNS4 ENGASE ATP1B2 SACK1G BIRC5 TUBG1 DPH1 GCGR BCAS3 MAP2K6 CCDC40 TMIGD1 NT5C USP43 FAM117A CCL5 MRPL12 DNAJC7 FBXO47 CACNB1 SCRN2 UNK GRB2 TSEN54 KRTAP9-3 PHOSPHO1 VEZF1 KRTAP4-7 SPMAP1 PMP22 GPRC5C GJC1 TEX14 PGBDF TRIM47 KLHL11 CSF3 AIPL1 SECTM1 CCDC57 MYO18A PYCR1 CHRNE DUSP14 LPO SLFN12L COG1 SGSH ENPP7 PECAM1 MYCBPAP PRAC1 SLC25A19 MRPL27 TXNDC17 OR1D5 FAM171A2 NKIRAS2 UNC119 SLC26A11 TMEM107 ACTG1 NOG EIF5A ELP5 TBX4 QRICH2 ARMC7 FMNL1 ATP5PD CD300LB HOXB6 BECN1 SPAG9 PIGL CCL7 GNGT2 TBCD ABR CBX2 SPAG5 MRPS7 AOC3 AATF RECQL5 KLHL10 TMEM102 GJD3 SP2 CCL15 PPP1R1B TSPAN10 TAC4 TMC8 KRTAP4-4 MRPL58 RAB34 PRAC2 SRSF1 IFT20 PSME3 CNTD1 TMEM132E KRTAP3-1 OXLD1 SPOP CDC6 GAST RGS9 ANKFN1 KRT19 FOXJ1 GPR179 NEURL4 PRPF8 NAGS PLSCR3 OVCA2 NPEPPS SLC13A2 TLK2 TBKBP1 PER1 TEPSIN CRLF3 OR1D4 UNC13D WSCD1 SGSM2 SLC16A3 CACNG5 MXRA7 MRPL10 NEK8 MYH8 RPL38 TRPV1 UBB USP36 ANKRD13B SYNRG CSH2 AOC2 SMTNL2 KCNH4 SMARCD2 SCARF1 TAOK1 ITGB4 CD79B HES7 CCL4L1 METTL23 C17orf78 RPRML SPEM2 FLOT2 FLII LGALS9 SLFN14 SHISA6 GPR142 LRRC46 MED13 HEXD AARSD1 PSMC5 IFI35 STAT5A STAC2 KRT9 GABARAP HSPB9 OGFOD3 KRT33A FOXO3B SPAG7 ACBD4 HGS MRM3 TRPV3 SLC25A11 MIS12 GSDMA TVP23B ALOXE3 RNF167 PSMC3IP ABHD15 SLC4A1 LASP1 CDK5RAP3 RAB40B ZNF207 PFN1 MMP28 ABCA5 DHX33 SLC25A39 CCL13 ERN1 NPTX1 MAP2K3 NT5C3B DDX52 DCAF7 YWHAE P2RX1 NDUFAF8 SDK2 SUMO2 SPECC1 FDXR MEOX1 PLEKHM1 CCT6B NOTUM EVI2B TBC1D3H TBC1D28 EFTUD2 PPM1D COL1A1 PRPSAP2 FN3K SCIMP USP6 HOXB1 RAP1GAP2 HDAC5 WNT9B TLCD1 CD300C TOP2A B4GALNT2 CORO6 VAMP2 HSF5 USH1G PHF23 DRC3 TNRC6C RPA1 CD300LD DDX42 EIF4A3 CHCT1 OR3A2 CD68 TRARG1 LRRC37B GLOD4 HNF1B HS3ST3A1 SLC16A5 ALOX15B CAMTA2 ERBB2 CFAP97D1 FLCN SPNS2 KANSL1 HID1 CCL4L2 DNAH9 SIRT7 B9D1 GUCY2D KCNJ18 SSTR2 ASIC2 MYOCD NOS2 COPS3 METTL2A TACO1 RARA RSAD1 RAPGEFL1 SLC35G6 C1QL1 NXPH3 TEKT3 KIF2B OR3A3 ALOX12B YPEL2 BRIP1 SLFN12 GNA13 ACE TEX19 RPH3AL VMP1 ERAL1 GOSR1 GP1BA CDC27 PAFAH1B1 GPS2 KRT28 RUNDC3A SRP68 FBXW10 PVALEF KRT12 MSL1 LMTK1 PPP1R9B PEX12 UBALD2 DUS1L KRTAP1-3 GRAPL INCA1 SLC16A11 MYH3 KRTAP4-3 TEX2 NARF LUC7L3 SLC16A6 CFAP52 CCL2 CA4 ARL4D ZNF652 LSM12 EPOP KRT20 EFNB3 CCDC47 GGNBP2 SOCS3 DCXR STAT5B PIGS WRAP53 SNX11 KPNB1 VPS53 SPPL2C BAIAP2 SERPINF1 MIF4GD PGS1 CLDN7 CALCOCO2 LLGL2 ARHGDIA DLX3 ZNF385C HOXB5 FTSJ3 FOXK2 XAF1 EFCAB5 ZNF830 NLE1 KCNJ12 SLC39A11 RNF112 ADAM11 TMEM235 ABI3 CDRT4 RNF157 STX8 GPS1 KRT31 NDEL1 PIPOX ALYREF RFFL MED24 TUBD1 PFAS GRN SOX15 KRT37 BTBD17 ALDOC ENDOV KRTAP4-1 MYO1C TTLL6 SLFN13 TIMM22 UBE2Z FGF11 CWC25 CCR10 NME1-NME2 GAA ABCA9 NSRP1 MED9 COX10 OR1A1 MILR1 GGA3 NAGLU ODF4 RAB37 SPNS3 EIF4A1 DERL2 CANT1 MSI2 METRNL GRAP ARHGAP27 GALR2 PLD6 MYH13 MYH2 RDM1 RAI1 P4HB KCNAB3 KRTAP4-11 CSH1 OR1D2 MPP2 INPP5K RSKR STRADA SLC6A4 PLXDC1 RUNDC1 BAHCC1 CEP95 EVPL RETREG3 CNTNAP1 SSH2 SHBG GOSR2 ST6GALNAC2 VMO1 KRTAP2-1 ZNF750 SLC47A2 GH2 LYRM9 DHRS7B PPM1E USP22 KRT16 POLDIP2 KRT25 DLG4 LRRC37A LRRC3C RPAIN PRR11 TBC1D3C ZNF624 ASB16 TMEM220 NAA38 SAP30BP MIEF2 LRRC45 MAPK7 KPNA2 UNC45B MINK1 ABCA6 DHRS13 ANAPC11 GRB7 DYNLL2 CISD3 MED31 ICAM2 TRIM25 CASKIN2 NLGN2 RCVRN P2RX5 TRAF4 TM4SF5 LIMD2 FAM20A SCO1 LRRC37A2 CUEDC1 PNMT AANAT SOST NPLOC4 LGALS9C ZZEF1 STH HS3ST3B1 TBC1D16 CYB5D2 HCRT OTOP3 RAMP2 TLCD3A CDK12 TMEM94 CD300E BACC1 C17orf75 MYO19 ERLN ALDH3A1 TK1 EME1 VTN CCL3L1 ABCA10 CASC3 KRT14 KRT39 PCYT2 MNT VPS25 NUP88 GSDMB SAT2 ADAP2 BRCA1 TMEM88 KRTAP1-5 TP53I13 KRTAP4-2 NME1 EPX FN3KRP ITGAE KRT15 CAMKK1 FSCN2 KRTAP9-9 NUFIP2 POLR2A MRPL45 KRTAP4-8 FBXO39 FKBP10 UBE2G1 CDK3 DVL2 DDX5 DNAI2 C1QBP HEATR9 DCAKD DRG2 NATD1 KRT17 SOX9 CCL8 GPATCH8 HLF TEN1 ODAD4 UTS2R TUBG2 TRIM16 SGCA HEXIM1 KRTAP1-1 TNFSF12-TNFSF13

Column: pmed.1002201.s013.xlsx-allSamples_deletion-12p13_33; pmed.1002201.s013.xlsx-HR-HER2-_deletion-12q24_23
Caption: HR−/HER2− samples in order to control for disease subtypes. Focal peaks are listed in **S4 Table**  Gistic2 results.(XLSX)  Click here for additional data file
Genes (982): FRS2 KANSL2 BAZ2A SUOX IGF1 GALNT4 PARP11 PRPH GAS2L3 ARL1 PRR13 MRPL42 ERP29 ATN1 TSPAN11 SCN8A TMEM106C LDHB HIGD1C LRRC43 IL23A ZNF10 CLEC2B TESC KRT77 B3GNT4 GLIPR1 CNPY2 SFSWAP KRT73 AAAS ATXN2 GNPTAB AACS ESPL1 CORO1C FMNL3 FAM186A IRAK3 ATXN7L3B NR1H4 EEA1 CCDC77 POLE TAC3 ING4 LUM FOXN4 SLC6A13 FIGNL2 H1-7 EID3 BLOC1S1 ERBB3 PRB4 ALX1 ITGA5 PDE6H LIN7A CEP290 TEAD4 ELK3 SDR9C7 CLEC1A GPRC5A SUDS3 KRT71 ACACB BTG1 CLEC6A SRGAP1 PTPRO MYBPC1 RASSF8 PLBD2 STAT2 FBXO21 BEST3 TMT1A KSR2 PCBP2 RPL6 TWF1 H2AJ HVCN1 DPY19L2 NAA25 LETMD1 DCN TAFA2 TMPO ANP32D CAPRIN2 KCTD10 CDKN1B PLEKHG6 PDZRN4 PUS7L CCDC184 MVK KRT86 GATC WASHC4 DIP2B KRT75 UNC119B HPD CRY1 TPH2 CLEC7A GALNT8 KRT80 IKZF4 STX2 HOXC10 OR6C6 ST8SIA1 GLIPR1L1 NUAK1 KLRB1 DHH RBM19 WBP11 LRTM2 PYROXD1 CLEC4A KRT6C FGF6 GABARAPL1 CBX5 TAS2R50 DUSP16 LMO3 TSPAN9 OR6C70 CPNE8 PLEKHG7 ARHGDIB RPS26 NELL2 COQ10A ALG10B H3-5 DDIT3 TAS2R42 PDE1B PZP POC1B RASSF3 GPRC5D IAPP KLRC3 ANAPC7 MYL2 IFT81 NANOGNB ACSS3 YARS2 PLEKHA5 VAMP1 DNAJC14 OS9 MGAT4C TROAP CDK17 AEBP2 USP30 GYS2 C1QL4 ZCRB1 MMP19 SDS USP15 DCTN2 PXMP2 DNM1L SVOP RDH16 OR6C65 CACNA1C COPZ1 PEX5 COPS7A ETNK1 NOC4L OLR1 CAND1 MYO1A HRK CD27 CCDC60 MYG1 RAB5B NEMP1 MMAB PRB2 AICDA TAS2R14 RAD51AP1 NRIP2 SCARB1 SETD1B SARNP ATP6V0A2 ETV6 NUDT4B PTPRR GPD1 ARPC3 C1R UNG DCD MLF2 TAPBPL PIWIL1 ASCL4 EIF2B1 DDX54 ACVRL1 PHETA1 ARHGAP9 PRDM4 KRT8 RAP1B GIT2 ARHGEF25 KCNJ8 COX14 SPIC ZFC3H1 GTF2H3 GPR84 SYCP3 PCED1B ATP5MC2 FICD ADGRD1 RNF10 CLEC12A RHEBL1 CS RPAP3 PAH CNTN1 KNTC1 FAM216A PPP1R1A CFAP73 TRIAP1 TMEM132C TBX5 SLC2A13 DENND5B KRT74 VWF TDG DYNLL1 THAP2 METTL25 NAP1L1 TCTN2 CLSTN3 PWP1 CCDC38 OR9K2 CD4 BCDIN3D TMEM117 PTPRB SPRYD3 IL26 HSPB8 NDUFA9 PTPN6 NFYB CERS5 CHD4 OR6C4 CELA1 BCL7A KLRG1 KRT3 IGFBP6 POP5 RILPL1 KRT1 TUBA1A KLRC2 CEP83 KIF5A MRPS35 CPSF6 LMBR1L ORAI1 CCDC92 HCAR2 COXFA4L2 ATF1 TMED2 MTERF2 KRT4 PUS1 NT5DC3 ANKLE2 KCNA5 M6PR CLEC1B MORN3 KRR1 ZDHHC17 ZNF140 RAB3IP C12orf43 TMBIM4 ABTB3 KLRD1 FOXJ2 SMARCC2 PPP1CC P2RX4 SART3 KCNH3 PPFIBP1 DNAI7 UTP20 NACA SLC48A1 ALG10 FGD6 ZC3H11D MCRS1 LYZ ATP5F1B TAS2R7 KMT5A CCDC63 C12orf42 CHFR EP400 AGAP2 STRAP VSIG10 SDSL PA2G4 CD163 PMCH XPOT ACTR6 SINHCAF SLC6A12 AVIL VDR SMAGP SLC25A3 NEUROD4 TCHP FBXW8 AMDHD1 MAPKAPK5 ASCL1 RPL41 ISCU ZNF664 OGFOD2 NTF3 AQP5 TMEM52B AQP6 PXN PEBP1 NTS METAP2 ALDH2 PGAM5 SIRT4 SCNN1A ACRBP OR10P1 CLEC4C HIP1R NUDT4 KRT82 OR6C74 LEMD3 FBXL14 LRRC23 STAT6 APAF1 MYF5 PSMD9 PTPRQ H4C16 MYF6 OR6C2 NINJ2 NOP2 ENO2 HOXC13 GLIPR1L2 ETFBKMT ERC1 OTOGL MANSC4 TAS2R46 ANKRD33 IKBIP GARIN6 MSRB3 HOXC12 PHC1 NOPCHAP1 NCKAP5L RAB21 OR6C75 IFNG SYT1 LLPH OR6C1 CLEC9A MRPL51 KLRF1 TAS2R43 IRAK4 EMP1 SENP1 YAF2 ASB8 TPCN1 MIP AVPR1A KRT5 PTHLH GPR162 MFAP5 P2RX2 LRP6 RIC8B ITGB7 LTA4H PMEL LGR5 WNT10B SMARCD1 HOXC6 CSRP2 OVCH1 NANOG CNOT2 CLEC4D AQP2 PRKAB1 ATF7IP DRC2 NCKAP1L NDUFA12 SBNO1 CMKLR1 KCNC2 CCDC62 KICS2 TRAFD1 ACADS SSH1 RAPGEF3 ZNF705A PRKAG1 TMPRSS12 SAXO6 RASAL1 TAS2R10 SSPN PPP1R12A CPM NABP2 R3HDM2 TMEM132B TAS2R8 MAP3K12 TBX3 UQCC6 APOF SLC38A4 TSPAN8 KLHL42 BCL2L14 RAB35 DAO TNFRSF1A COL2A1 MGP SLC5A8 SCAF11 SLC16A7 PAWR LARP4 POU6F1 KRT76 MUCL1 ZNF384 IL31 KRT18 IQSEC3 C1S C1RL GLTP VPS29 GLI1 TMTC3 CCT2 ZNF605 TMCC3 CABP1 CDK4 C12orf71 BCAT1 DDX51 PRPF40B TMT1B LRRIQ1 AMN1 FAR2 ZCCHC8 RITA1 PRICKLE1 SPRYD4 SHMT2 B4GALNT3 SP1 ADCY6 KRT78 DDX11 BIN2 DDX55 P2RX7 DPPA3 C12orf75 SLC2A3 SLC38A2 CSAD ERP27 KRT7 WIF1 KCNA1 ITFG2 USP44 STYK1 GALNT9 RAN ANO4 NR4A1 PPHLN1 KLRK1 RIMKLB SOX5 GCN1 RECQL KLRF2 COQ5 PHLDA1 ANKRD52 TMEM116 CRADD MAGOHB RLIG1 PPFIA2 HELB SYT10 TSFM IFFO1 C2CD5 GAPDH DGKA TBC1D15 SH2B3 ABCB9 METTL1 GLT1D1 KDM2B UBE2N C12orf57 DDN C12orf76 TNS2 SLC4A8 MYL6B PTGES3 FBRSL1 MBD6 RNFT2 TUBA1C FGFR1OP2 PRB3 FERRY3 DERA KRT84 SMCO3 POLR3B HOXC11 SLC38A1 ALKBH2 INHBC HOXC8 TMBIM6 ZNF268 SLC2A14 KRT72 TMEM233 RARG FKBP11 MTRFR WASHC3 KRT2 CDK2 DENR CLEC4E SELPLG GNB3 BORCS5 KCNMB4 TBC1D30 ERGIC2 MGST1 PLBD1 POC1B-GALNT4 KRT79 TRHDE CDK2AP1 DUSP6 ANO2 EIF4B TAS2R13 DDX23 CTDSP2 PAN2 RNF41 OR6C76 LYLDT1 BMAL2 KITLG KDM5A LALBA CCNT1 PRIM1 RAD52 NUP37 HCAR3 TM7SF3 A2M PHB2 CD69 DNAJC22 DDX47 ULK1 BICDL1 ATP2A2 FGD4 ZNF84 RFX4 CFAP251 STAB2 FKBP4 RND1 ITGA7 MON2 WNT5B HAL RXYLT1 GTSF1 REP15 PARPBP LACRT ZNF740 ESYT1 RACGAP1 MMP17 BICD1 GLS2 SLCO1A2 FAIM2 ATP2B1 IRAG2 FAM186B SNRPF LHX5 FAABTP GPR19 KRT6A NEDD1 NAB2 PRMT8 CACNA2D4 SP7 SLC35E3 RERGL NXPH4 ABCC9 LRIG3 ACAD10 C12orf60 LMNTD1 CHPT1 FAM90A1 CRACR2A SCYL2 SLCO1B1 SPPL3 REDIC1 ANKS1B INHBE GRIP1 HCFC2 WNT1 CACNB3 NTN4 TSPAN31 ZBTB39 ACSM4 SPX MLXIP ATG101 CD9 SLC41A2 CCDC91 TSPAN19 ZC3H10 APOLD1 RDH5 RNF34 SNRNP35 TAS2R9 MPHOSPH9 EEF1AKMT3 KLRC4-KLRK1 EPYC B4GALNT1 WSB2 RBP5 HOXC9 TARBP2 HCAR1 LPCAT3 MDM2 KRT81 HDAC7 ATF7 SLCO1C1 TAOK3 ANAPC5 HNRNPA1 NR2C1 YEATS4 PLXNC1 ATP23 HOXC4 CALCOCO1 INTS13 PRR4 ADAMTS20 CAPZA3 SLC15A5 WNK1 LTBR SPATS2 ZNF641 PRH1 VPS33A EMG1 PFKM TAS2R19 NFE2 UBC CUX2 OAS3 TMEM132D DRC10 CLEC12B TMEM119 RSRC2 RILPL2 ACKR5 SPSB2 C12orf56 RERG CYP27B1 TRPV4 BRI3BP FGF23 AMIGO2 LRRC10 ZNF385A PRB1 GDF3 KERA PTMS RIMBP2 LAG3 KCNA6 CLEC2A PDE3A DYRK4 A2ML1 AMHR2 GNS C3AR1 SRRM4 CAPS2 OR6C3 IPO8 TMTC1 CAMKK2 APPL2 SRSF9 KRAS SLC6A15 CLEC2D RPLP0 SMUG1 FZD10 OASL BLTP3B DTX3 SMCO2 NPFF DEPDC4 TXNRD1 SLCO1B3 PLCZ1 CLIP1 ORMDL2 ENDOU KLRC1 CHST11 RFLNA TAMALIN COX6A1 GOLT1B KIF21A PFDN5 GXYLT1 DBX2 DAZAP2 ETFRF1 OR10A7 RASSF9 P3H3 SLC11A2 TMEM263 APOBEC1 EPS8 HMGA2 BBS10 FAM222A RPH3A NOS1 PKP2 OSBPL8 TMTC2 NUP107 RESF1 CDCA3 CCDC59 SLC39A5 CMAS TESPA1 RFC5 VEZT KRT85 RAD9B ART4 STK38L TAS2R31 HNF1A WSCD2 MYL6 USP5 CREBL2 IL22 CKAP4 UBE3B LPAR5 E2F7 MANSC1 NECAP1 NCAPD2 NAV3 MED13L SLC61A1 OAS2 PPM1H GOLGA3 OAS1 CCND2 HOXC5 ARL6IP4 DIABLO TAS2R30 KRT6B YBX3 SPRING1 LRRK2 PIANP ASIC1 KLRC4 PPTC7 AKAP3 STAC3 TMEM120B DNAH10 DRAM1 TPI1 CD63 GLT8D2 ZNF26 TAS2R20 OR10AD1 HSP90B1 PITPNM2 TIMELESS SLC8B1 CD163L1 OR8S1 RHOF ANO6 RBMS2 OR6C68 HECTD4 ARID2 CIT DTX1 FAM234B ABCD2 PTPN11 TULP3 SOCS2 MED21 SLC17A8 PLA2G1B HSD17B6 TBK1 MSI1 DYRK2 ITPR2 PIK3C2G SOAT2 TIGAR CCER1 MYO1H TUBA1B GALNT6 LIMA1 PRH2 HEBP1 ALDH1L2 GPN3 MARCHF9 VPS37B LRP1 RHNO1 GUCY2C KRT83 ANKRD13A TFCP2 PIP4K2C PYM1 CSRNP2 FOXM1 ARF3 TCP11L2 BHLHE41 MLEC GSG1 ADIPOR2 DCP1B GRIN2B BRAP TCTN1 DHX37 NCOR2 GDF11 MAP1LC3B2 SLC15A4 ACVR1B

Column: pmed.1002201.s013.xlsx-HR_HER2-_deletion-17q12
Caption: HR−/HER2− samples in order to control for disease subtypes. Focal peaks are listed in **S4 Table**  Gistic2 results.(XLSX)  Click here for additional data file
Genes (9): TBC1D3G CCL4L1 TBC1D3C CCL4L2 TBC1D3H ZNHIT3 CCL3L3 CCL3L1 TBC1D3B

Column: pmed.1002201.s013.xlsx-HR_HER2-_deletion-12p13_31
Caption: HR−/HER2− samples in order to control for disease subtypes. Focal peaks are listed in **S4 Table**  Gistic2 results.(XLSX)  Click here for additional data file
Genes (8): NANOGNB NANOG DPPA3 SLC2A14 GDF3 APOBEC1 SLC2A3 CLEC4C

Column: pmed.1002201.s013.xlsx-HR_HER2-_deletion-19p13_3
Caption: HR−/HER2− samples in order to control for disease subtypes. Focal peaks are listed in **S4 Table**  Gistic2 results.(XLSX)  Click here for additional data file
Genes (28): NDUFS7 UQCR11 GAMT SCAMP4 REXO1 IZUMO4 MEX3D BTBD2 MKNK2 DOT1L CSNK1G2 MBD3 DAZAP1 ATP8B3 RPS15 TCF3 C19orf25 PCSK4 ONECUT3 ADAT3 PLK5 MOB3A AP3D1 ADAMTSL5 ABHD17A KLF16 APC2 REEP6

Column: pmed.1002201.s013.xlsx-HR_HER2-_deletion-17p11_2
Caption: HR−/HER2− samples in order to control for disease subtypes. Focal peaks are listed in **S4 Table**  Gistic2 results.(XLSX)  Click here for additional data file
Genes (73): ALDOC TMEM11 PIGS PRPSAP2 SPAG5 RSKR RPL23A SLC13A2 SACK1G USP22 KCNJ18 LGALS9 FLOT2 DHRS13 SEZ6 B9D1 MFAP4 TBC1D28 ULK2 TVP23B IFT20 MYO18A SUPT6H RNF112 TAOK1 SEBOX PHF12 KSR1 VMA12 GRAPL NLK LGALS9C SARM1 MAPK7 TMEM97 LGALS9B DHRS7B ALDH3A2 RAB34 CRYBA1 TNFAIP1 FBXW10 POLDIP2 FOXN1 UNC119 CDRT15L2 GRAP PIPOX SLC5A10 NOS2 NATD1 SLC47A1 NEK8 SLC47A2 ALDH3A1 VTN SPECC1 TLCD1 WSB1 SLC46A1 FAM222B TRAF4 NUFIP2 KCNJ12 AKAP10 ERAL1 SDF2 FOXO3B BLTP2 EPN2 MAP2K3 PROCA1 LYRM9

Column: pmed.1002201.s013.xlsx-HR_HER2-_deletion-11p15_5
Caption: HR−/HER2− samples in order to control for disease subtypes. Focal peaks are listed in **S4 Table**  Gistic2 results.(XLSX)  Click here for additional data file
Genes (33): IRF7 SIRT3 SIGIRR PHRF1 SCGB1C1 PKP3 PSMD13 NLRP6 CIMAP1A LMNTD2 EPS8L2 ANO9 DEAF1 GATD1 CDHR5 SCT TALDO1 PTDSS2 BET1L CEND1 RASSF7 LRRC56 RIC8A B4GALNT4 HRAS PGGHG IFITM5 IFITM3 IFITM1 TMEM80 IFITM2 RNH1 DRD4

Column: pmed.1002201.s013.xlsx-HR_HER2-_deletion-6q25_1
Caption: HR−/HER2− samples in order to control for disease subtypes. Focal peaks are listed in **S4 Table**  Gistic2 results.(XLSX)  Click here for additional data file
Genes (9): SUMO4 KATNA1 LATS1 GINM1 ZC3H12D PCMT1 PPIL4 LRP11 NUP43

Column: pmed.1002201.s013.xlsx-HR_HER2-_deletion-20p13
Caption: HR−/HER2− samples in order to control for disease subtypes. Focal peaks are listed in **S4 Table**  Gistic2 results.(XLSX)  Click here for additional data file
Genes (34): SIRPG RAD21L1 SCRT2 NRSN2 TMEM74B DEFB132 SIRPA SIRPB1 RSPO4 SDCBP2 DEFB125 ZCCHC3 DEFB127 C20orf202 TCF15 SOX12 NSFL1C FAM110A SLC52A3 RBCK1 TRIB3 CSNK2A1 SNPH SIRPB2 DEFB129 DEFB126 ANGPT4 DEFB128 SRXN1 C20orf96 TBC1D20 FKBP1A PSMF1 SIRPD

Column: pmed.1002201.s013.xlsx-HR_HER2-_deletion-17p13_2_1
Caption: HR−/HER2− samples in order to control for disease subtypes. Focal peaks are listed in **S4 Table**  Gistic2 results.(XLSX)  Click here for additional data file
Genes (14): OR3A3 OR1A2 OR1G1 OR1D5 ASPA OR3A1 OR3A2 OR1E1 OR1D2 OR1D4 OR1A1 SPATA22 OR1E2 TRPV3

Column: pmed.1002201.s013.xlsx-HR_HER2-_deletion-3p21_31
Caption: HR−/HER2− samples in order to control for disease subtypes. Focal peaks are listed in **S4 Table**  Gistic2 results.(XLSX)  Click here for additional data file
Genes (10): GPX1 RHOA NICN1 TCTA USP4 C3orf62 BSN DAG1 IHO1 AMT

Column: pmed.1002201.s013.xlsx-HR_HER2-_deletion-6q15
Caption: HR−/HER2− samples in order to control for disease subtypes. Focal peaks are listed in **S4 Table**  Gistic2 results.(XLSX)  Click here for additional data file
Genes (15): RRAGD ANKRD6 GJA10 GABRR2 SRSF12 GABRR1 UBE2J1 BACH2 MDN1 CNR1 CASP8AP2 RNGTT PNRC1 PM20D2 LYRM2

Column: pmed.1002201.s013.xlsx-HR_HER2-_deletion-17q21_31
Caption: HR−/HER2− samples in order to control for disease subtypes. Focal peaks are listed in **S4 Table**  Gistic2 results.(XLSX)  Click here for additional data file
Genes (367): STRADA FAM117A VEZF1 COPZ2 HROB FMNL1 SPATA32 HEXIM2 USP32 DHX8 IGF2BP1 DGKE ACBD4 KRT40 KRT16 GNGT2 ODAD4 KCNH4 SCRN2 GPATCH8 SRSF1 KAT2A MPP3 CBX1 VPS25 MRC2 SNF8 KRTAP9-8 GIP GRN DHX58 RAB5C XYLT2 B4GALNT2 ABI3 KRT33A SMURF2 C17orf67 BRIP1 LRRC37A2 NSF SLC35B1 JUP KRT28 KRTAP4-1 PYY PTRH2 KRTAP9-2 ZNF385C PNPO KRT19 RAD51C KRT222 MED13 COA3 KRT14 PHOSPHO1 CSH2 RUNDC1 NACA2 NKIRAS2 LSM12 KRT27 CSH1 PHB1 ITGA3 COL1A1 KRTAP1-3 CA4 TANC2 P3H4 HOXB6 HOXB3 HSPB9 SGCA FZD2 GH2 DLX3 DDX5 EFCAB13 ANKFN1 TBKBP1 SAMD14 PLCD3 RAMP2 DBF4B NME1-NME2 CHAD KRT31 ITGB3 APPBP2 G6PC1 ITGA2B KRTAP9-3 DHX40 LRRC46 SCPEP1 PPM1D EME1 ADAM11 CRHR1 CCDC43 NME1 CYB561 TMEM100 SMG8 MAP3K14 KRTAP16-1 MEIOC PCTP KRTAP1-5 KRTAP3-2 TRIM37 KRT15 NXPH3 EFTUD2 RPRML OR4D2 SOST KRTAP2-1 HOXB7 GOSR2 ATP5MC1 SKAP1 CAVIN1 SEPTIN4 MRPL10 KRTAP1-1 CD300LG UBE2Z TLK2 LIMD2 KRTAP4-6 GFAP KLHL11 RNFT1 ARL4D DCAKD ERN1 ACLY ASB16 MSI2 MPP2 MEOX1 ARHGAP27 KRTAP17-1 NBR1 HOXB8 SPPL2C HOXB1 METTL2A NMT1 KRTAP2-4 C1QL1 HDAC5 HSD17B1 HOXB2 STH EIF1 CNTD1 KRT36 KRT33B FKBP10 KRTAP3-3 PSMC5 LUC7L3 ETV4 HIGD1B PDK2 PRR11 SP6 BECN1 RETREG3 TOB1 SMARCD2 LPO MPO UTP18 SP2 IFI35 PPP1R9B KRTAP4-12 ATP6V0A1 PRR29 EPX MAPT G6PC3 KRTAP9-9 DUSP3 TUBG2 GAST KRT39 KIF18B WNK4 AKAP1 KRT20 RSAD1 GDPD1 LRRC59 PECAM1 KANSL1 RUNDC3A RNF43 TMEM101 CDC27 KRT38 MLX CDK5RAP3 ACE MARCHF10 STAT3 TBX4 MBTD1 PRAC2 KRT12 COASY CCDC47 ABCC3 PSME3 TBX21 WNT3 ZNF652 HOXB5 DYNLL2 MTMR4 SNX11 MAP3K3 HOXB13 ATXN7L3 AOC2 UBTF LRRC37A TOM1L1 EFCAB3 HEATR6 KRT37 SLC4A1 MRPL27 KRT35 KRT34 EPN3 TTLL6 LRRC37A3 KPNB1 DDX42 MRPS23 KCNH6 PPM1E DNAJC7 CACNA1G TEX14 AOC3 KRT17 PRR15L NAGS TMEM92 KRT23 MILR1 RPL27 AARSD1 WFIKKN2 MKS1 COX11 COIL RND2 KRTAP4-5 DLX4 CUEDC1 KRT25 CNP GH1 TUBD1 POLG2 MYCBPAP BCAS3 KRTAP4-3 HCRT KRTAP4-8 KRTAP4-9 ANKRD40 OR4D1 TBX2 TACO1 CLTC NAGLU CALCOCO2 KRTAP9-4 KAT7 GHDC GJC1 KRTAP4-7 KRT9 SKA2 ICAM2 STAT5A KRTAP4-11 CNTNAP1 KRT10 TUBG1 ACSF2 FAM171A2 TRIM25 KRTAP4-2 KIF2B PPY CCR10 BRCA1 ANKRD40CL KRT13 YPEL2 SPAG9 TSPOAP1 STXBP4 HAP1 CD79B SCN4A SPATA20 HOXB4 PRAC1 KRTAP3-1 CSHL1 NT5C3B WNT9B HEXIM1 NOG KRT32 SPOP CEP95 PLEKHH3 ARL17B CHCT1 INTS2 KRTAP9-1 NPEPPS KRTAP2-2 DNAAF19 OSBPL7 KRTAP4-4 TAC4 HLF KLHL10 TMEM106A PSMC3IP SUPT4H1 PLEKHM1 KRT26 SLC25A39 TEX2 ARL17A MMD STAT5B FTSJ3 MYL4 RPS6KB1 NFE2L1 VMP1 CFAP97D1 HSF5 EZH1 VAT1 HOXB9 NGFR KRT24 TMUB2 NME2 DCAF7 CA10

Column: pmed.1002201.s013.xlsx-HR_HER2-_deletion-1p22_2
Caption: HR−/HER2− samples in order to control for disease subtypes. Focal peaks are listed in **S4 Table**  Gistic2 results.(XLSX)  Click here for additional data file
Genes (159): GIPC2 AK4 GBP7 BSND SERBP1 CRYZ PLPP3 HFM1 PATJ DYNLT5 IL12RB2 CTBS DAB1 GADD45A ADGRL2 GBP4 SH3GLB1 UBE2U MCOLN2 GTF2B CLCA2 C1orf87 DNAJC6 C8A LEPROT COL24A1 GBP5 LRRC40 DNAJB4 PRKAA2 CLCA1 CCN1 LHX8 CLCA4 FPGT-TNNI3K RPF1 SAMD13 RPL5 ABCA4 EPHX4 ADGRL4 RAVER2 MTF2 C8B L1TD1 NFIA DDAH1 C1orf146 ASB17 ACADM KYAT3 FYB2 RPE65 LRRC8C DEPDC1 IFI44 CACHD1 BRDT ODF2L PTGFR TACSTD2 RBMXL1 TYW3 ATG4C ITGB3BP GBP1 FUBP1 SGIP1 GBP3 IFI44L FPGT MYSM1 RABGGTB ZNF326 LRRC8B BCL10 DNTTIP2 TNNI3K LRRC7 FOXD3 ANGPTL3 ZNF644 ERICH3 PDE4B GFI1 LRRC8D MIER1 TTLL7 MSH4 PIGK EFCAB7 INSL5 SYDE2 NEGR1 PTGER3 KANK4 PGM1 ZNHIT6 BCAR3 SLC35D1 ALG6 MCOLN3 ST6GALNAC5 SRSF11 BTBD8 GNG5 SLC44A5 HS2ST1 C1orf141 DOCK7 USP33 TMED5 OMA1 CYP2J2 PKN2 FGGY SSX2IP TGFBR3 CCDC18 DIRAS3 ZZZ3 WLS GCLM PCSK9 DNAI3 JUN DIPK1A GNG12 LMO4 LEPR USP1 C1orf52 LRRIQ3 FNBP1L DNAI4 DNASE2B TM2D1 USP24 ST6GALNAC3 LPAR3 RPAP2 DR1 CTH PRKACB JAK1 GLMN GBP6 ANKRD13C CDC7 GBP2 EVI5 ZRANB2 HOOK1 ROR1 AK5 NEXN BARHL2 MIGA1 IL23R

Column: pmed.1002201.s013.xlsx-HR_HER2-_deletion-5q11_2
Caption: HR−/HER2− samples in order to control for disease subtypes. Focal peaks are listed in **S4 Table**  Gistic2 results.(XLSX)  Click here for additional data file
Genes (681): GPR150 ABLIM3 SYNPO SLC36A1 FGF18 FAM174A CDK7 TTC1 F2RL1 IL12B DHFR JADE2 NR3C1 FAM193B CCDC112 ATP10B CPEB4 MRPS27 CCNH VDAC1 EDIL3 HSPA9 KIF20A PCDHGA4 UTP15 CDX1 RPS14 RGMB SLC35A4 ANKRD31 UBLCP1 DHX29 ISL1 CAST PFN3 PCDHGB6 NDUFAF2 KIF4B UBE2D2 IQGAP2 PRELID2 SPDL1 POLK NDUFS4 SETD9 GARIN3 PRRC1 PCDHA5 SNCB ATG10 CDC42SE2 GEMIN5 HARS2 DTWD2 PCDHGA12 PCDHGC3 WWC1 KLHL3 PCDHGA7 PCDHB11 MRNIP FAM13B TMEM161B SLC25A48 GRM6 WNT8A SPINK7 PCDHA10 MED7 STC2 SRFBP1 CSNK1A1 WDR41 RNF145 ERAP1 ZCCHC9 SEC24A COL23A1 RANBP17 PROB1 UQCRQ SLC12A2 MAN2A1 SV2C CDC23 EMB TAF9 FSTL4 EIF4E1B FAM81B ATG12 GTF2H2C_2 CWC27 MEF2C ERAP2 MZB1 GNPDA1 AGGF1 ARL15 NLN PRR16 TAF7 FEM1C SH3PXD2B EIF4EBP3 SPATA9 CTNNA1 ADAMTS19 PCDHB5 LEAP2 DND1 TNIP1 PCDHB4 C5orf63 IRGM GFM2 ZNF300 GAPT FAT2 HAPLN1 FBXO38 SNCAIP DCTN4 TRIM36 CAMLG NEURL1B RARS1 SLC6A7 DMGDH PCDHB10 OCLN KIAA1191 TSSK1B CYFIP2 PAM SPMIP10 GRAMD2B SLF1 PCDHAC1 DRD1 ANXA6 FNIP1 GTF2H2C SH3TC2 POU4F3 SIL1 TGFBI FAM170A ANKRA2 EFCAB9 RPS23 MEGF10 HSPA4 KCNIP1 TBCA XRCC4 NAIP ALDH7A1 PCDHGA6 PCDHA2 KIAA0825 PROP1 FCHSD1 CERT1 EBF1 ANKHD1-EIF4EBP3 P4HA2 ZNF474 LMNB1 SPINK13 MIER3 YTHDC2 SPOCK1 CCNJL RFESD SLCO4C1 DDX4 KDM3B SMN2 HNRNPAB MAML1 IL6ST RNF44 CDO1 HEXB IGIP ARHGEF28 PCDHB16 NPM1 C5orf47 LSM11 PCDHB8 ACOT12 PCDH1 CARTPT OTP ERBIN CXXC5 ELL2 ZCCHC10 CRHBP RAD17 TIGD6 GRPEL2 HAVCR2 NDFIP1 SPATA24 PCDHGA8 DNAJC18 NMUR2 SAP30L C5orf52 RUFY1 ADGRV1 SLC4A9 SPRY4 SCGB3A2 EFNA5 FGF1 TNPO1 FAM53C SLC26A2 RELL2 NSG2 SPINK1 ACTBL2 TLX3 RASGRF2 GRIA1 CCDC69 RBM22 CSF2 PCDHGB3 CCNO AP3B1 ZNF454 SLC22A5 S100Z SFXN1 PTCD2 F12 FGFR4 LRRC70 PCDHA12 RGS14 MAP3K1 FAF2 LARP1 PCBD2 GTF2H2 CAMK4 ZBED8 CNOT8 ARHGEF37 HOMER1 GPX8 TCF7 CDC20B ARSK MRPL22 SPINK5 C1QTNF2 PCDHGC4 HMMR PWWP2A SLC25A46 PDLIM7 ARSI PCDHB6 SLC38A9 TMEM174 SNX18 ADAMTS2 ZNF366 ATP6V0E1 EGR1 PCDHA11 APC ZNF354B GABRA1 ACSL6 DDX41 PJA2 TENM2 PCDHGA1 ATOX1 GPRIN1 POLR3G IL31RA WDR36 FNDC9 DCP2 NHP2 SERF1B SMN1 ZFP2 TSLP CCNG1 GALNT10 LIX1 RMND5B SPINK9 MRPS30 FOXD1 HARS1 CSF1R JAKMIP2 FBXW11 PCDHGA3 PPWD1 FER PIK3R1 HBEGF LRRTM2 REEP2 HTR1A PCDHGA9 TENT2 SRP19 NUDCD2 NDST1 KCTD16 F2R DOCK2 ITGA1 PURA TICAM2 LCP2 COMMD10 C5orf58 ADAMTS6 PCDHAC2 ARSB PDE4D PCDHA9 IL3 CMYA5 PCDHB1 KGD4 SPZ1 PRDM6 GMCL2 SLC36A2 TIFAB FAXDC2 ADRB2 PFDN1 HNRNPA0 ARB2A TSPAN17 CEP120 N4BP3 TCERG1 NME5 TMED7 ZMAT2 SLC36A3 CDHR2 BOD1 RPL26L1 G3BP1 POU5F2 TXNDC15 SLC30A5 TIMD4 GABRA6 SLCO6A1 APBB3 HCN1 PCDHGB4 PCDHB7 CENPH RAPGEF6 LMAN2 DEPDC1B CD14 TCOF1 GABRG2 AP3S1 MARVELD2 NREP BDP1 CPLX2 PCDHB2 IL9 ADRA1B SOX30 BNIP1 LVRN GLRA1 AFF4 KCNN2 ZNF879 RBM27 RGS7BP EPB41L4A CHSY3 C5orf46 MYOZ3 RHOBTB3 HMGXB3 KCNMB1 MAST4 PDLIM4 FAM169A SKIC3 ZSWIM6 MTX3 FTMT TBC1D9B HAND1 CLTB SHROOM1 PCDHGB5 MACIR CREBRF SPARC GABRP FBXL17 MARCHF3 SIMC1 MAT2B ARAP3 NSD1 PARP8 ANKRD55 DMXL1 PCDHGA10 SH3RF2 HINT1 CLINT1 BHMT2 PCDHA13 PCDHA7 PAIP2 HAVCR1 ENC1 ELOVL7 LYSMD3 ERCC8 PCDHA1 IL17B FOXI1 MAP1B CDKL3 SPINK6 FAM114A2 DUSP1 ANKRD34B SOWAHA RNF180 LTC4S DIMT1 CETN3 ZFYVE16 PHYKPL ADAM19 UIMC1 CBY3 ARRDC3 UBE2B PCDHB13 PGGT1B PRR7 HMHB1 DPYSL3 NSA2 PCDHGA5 GPR151 PCSK1 SPINK14 SAR1B GRK6 MBLAC2 TMED7-TICAM2 MSH3 PCDHGA2 CHD1 PCDHB15 STARD4 PLPP1 ERGIC1 WDR55 PDE8B PCDHGA11 PKD2L2 LECT2 IRF1 SERF1A HNRNPH1 BRD8 B4GALT7 FABP6 MTREX TMEM232 STK32A NRG2 SLC27A6 GM2A C5orf15 FCHO2 IL13 REEP5 NKX2-5 GABRB2 SGCD DOK3 RAB3C KIF2A CXCL14 TMEM167A ETF1 GIN1 SLIT3 ST8SIA4 CCNI2 IK SMIM15 PPIC SLC22A4 GLRX PCDHB9 FAM151B FST GRXCR2 CYSTM1 DBN1 HIGD2A HSPB3 STK10 PITX1 HDAC3 CTXN3 CCNB1 THOC3 RIOK2 POC5 SREK1IP1 IL4 NUDT12 CD74 GDF9 PLAC8L1 TMED9 SLC34A1 XTBD1 INSYN2B BHMT F2RL2 IL5 SCAMP1 SNX2 SERINC5 RAB24 MFAP3 PCDHA6 SEMA6A PCDHA8 GPBP1 TNFAIP8 MATR3 NDUFA2 HSD17B4 PLK2 SLC23A1 CD180 GFRA3 MOCS2 PCDHGC5 C5orf24 SMIM3 PPIP5K2 PCDHB3 VCAN PELO ZNF608 LOX HRH2 PCDHA3 PCDHGB1 MSX2 MYOT AFAP1L1 UBTD2 GZMA SKP1 ARHGAP26 LARS1 MCCC2 PPP2R2B NOP16 YIPF5 LYRM7 UNC5A COX7C CAMK2A DIAPH1 MCC JMY PHAX PPP2CA LNPEP PDGFRB GCNT4 THG1L THBS4 DDX46 SNX24 STING1 SLU7 MACROH2A1 RASA1 HK3 CANX FBLL1 ITGA2 NIPAL4 ZNF354C ZNF354A CDC25C PCDH12 PPARGC1B TRIM23 RNF14 PTTG1 DELE1 MCIDAS PCDHB14 FBN2 CENPK KIF3A NEUROG1 PCYOX1L IPO11 TRPC7 GPX3 RAD50 PCDHB12 CATSPER3 SSBP2 PDE6A PSD2 NR2F1 ANKHD1 ZNF346 PCDHGB7 SGTB SLC25A2 CSNK1G3 MGAT4B ECSCR PCDHGB2 CKMT2 PANK3 MXD3 PCDHA4 DCANP1 ITK HTR4 LHFPL2 GZMK SQSTM1 PPP1R2B ARL10 ISOC1 TMEM171 MCTP1 HMGCR BTF3 SRA1 SMAD5 PRELID1 FAM153A TRAPPC13 CCDC125 TMCO6 SREK1 ESM1 SHISAL2B ZBED3 CLK4

Column: pmed.1002201.s013.xlsx-HR_HER2-_deletion-2p23_3
Caption: HR−/HER2− samples in order to control for disease subtypes. Focal peaks are listed in **S4 Table**  Gistic2 results.(XLSX)  Click here for additional data file
Genes (22): SF3B6 FKBP1B POMC ASXL2 MFSD2B ADCY3 UBXN2A FAM228A NCOA1 ITSN2 WDCP EFR3B DNAJC27 DTNB PTRHD1 PFN4 CENPO ATAD2B KIF3C RAB10 TP53I3 DNMT3A

Column: pmed.1002201.s013.xlsx-HR_HER2-_deletion-1p36_31
Caption: HR−/HER2− samples in order to control for disease subtypes. Focal peaks are listed in **S4 Table**  Gistic2 results.(XLSX)  Click here for additional data file
Genes (6): ACOT7 ICMT HES3 ESPN GPR153 HES2

Column: pmed.1002201.s013.xlsx-HR_HER2-_deletion-9q22_32
Caption: HR−/HER2− samples in order to control for disease subtypes. Focal peaks are listed in **S4 Table**  Gistic2 results.(XLSX)  Click here for additional data file
Genes (7): CDC14B HABP4 PRXL2C SLC35D2 ZNF510 HSD17B3 ZNF367

Column: pmed.1002201.s013.xlsx-HR_HER2-_deletion-1p36_22
Caption: HR−/HER2− samples in order to control for disease subtypes. Focal peaks are listed in **S4 Table**  Gistic2 results.(XLSX)  Click here for additional data file
Genes (17): CENPS-CORT CORT RBP7 PGD NMNAT1 CTNNBIP1 CLSTN1 H6PD SPSB1 SLC25A33 PEX14 UBE4B TMEM201 LZIC KIF1B DFFA PIK3CD

Column: pmed.1002201.s013.xlsx-HR_HER2-_deletion-19p13_2
Caption: HR−/HER2− samples in order to control for disease subtypes. Focal peaks are listed in **S4 Table**  Gistic2 results.(XLSX)  Click here for additional data file
Genes (74): MRPL4 ZNF653 ICAM4 ZNF878 PLPPR2 ZNF433 LDLR ZNF700 DNM2 ZNF69 ZNF136 CARM1 RAVER1 EPOR ODAD3 ICAM3 SWSAP1 CDC37 RGL3 ZNF709 DNMT1 DOCK6 KANK2 ACP5 TMEM205 KRI1 ZNF625 ZNF440 ELAVL3 ZNF844 QTRT1 ZNF627 CDKN2D C19orf38 ZNF763 ECSIT ZNF799 CNN1 SMARCA4 FDX2 S1PR2 ZNF564 ILF3 ZNF20 ZNF823 KEAP1 ATG4D RAB3D ZNF791 SLC44A2 SPC24 ZNF491 ELOF1 TYK2 ZNF442 S1PR5 ZNF490 TMED1 TSPAN16 AP1M2 PDE4A ZNF443 CCDC159 ZGLP1 PRKCSH ZNF441 ANGPTL8 ZNF439 ICAM1 ICAM5 TIMM29 ZNF563 YIPF2 ZNF44

Column: pmed.1002201.s013.xlsx-HR_HER2-_deletion-9q33_3
Caption: HR−/HER2− samples in order to control for disease subtypes. Focal peaks are listed in **S4 Table**  Gistic2 results.(XLSX)  Click here for additional data file
Genes (9): HSPA5 PPP6C ARPC5L RPL35 GAPVD1 RABEPK SCAI GOLGA1 WDR38
